Gene lists read by software from the paper's tables and supplementary files (Rummagene). Names were converted to human gene symbols, whatever the organism studied; row order is not kept.

Genes (15): HSPA6, HSPA1A, IL31, FOSB, HSPB8, CRYAB, EGR3, ARC, IL17F, FOS, HSPA1B, TNF, CCL5, CXCL10, EGR1
Column: 12672_2023_Article_697.nxml--Gene
Caption: in TNBC, RNA-seq analysis was performed to identify the genome-wide gene profiles in hyperthermia-treated MDA-MB-23**1**  List of the top 15 hub genes after hyperthermia treatment in the PPI network, which were calculated by method MCCTNFFOSCXCL10CCL5EGR1IL31FOSBHSPA1AHSPB8CRYABHSPA6ARCIL17FHSPA1BEGR3

Genes (18): HSPA6, GAPDH, FOS, HSPB8, HSPA1A, CXCL10, IL31, CCL5, EGR1, EGR3, ARG1, TNF, IL17F, HSPA1B, MRC1, CRYAB, ARC, FOSB
Column: 12672_2023_697_MOESM1_ESM.docx-0-mRNA_ID
Caption: Supplementary Material 1

Genes (14): TRIM72, BNIP5, GADD45G, CHRNA2, XIRP1, HSPA1A, ID2, ARC, FOSB, TRPM5, HSPA6, CACNA1G, SBSN, CRYAB
Column: 12672_2023_697_MOESM1_ESM.docx-1-Gene_Symbol
Caption: Supplementary Material 1

Paper: PMC10219922
